Gene lists read by software from the paper's tables and supplementary files (Rummagene). Names were converted to human gene symbols, whatever the organism studied; row order is not kept.

Genes (9): CCL11 CCL13 CCL15 CCL2 CCL24 CCL26 CCL28 CCL5 CCL7
Column: 42003_2023_4665_MOESM3_ESM.xlsx-Fig_1a-Unnamed_0
Caption: Supplementary Data

Paper: PMC10024715
